Gene lists read by software from the paper's tables and supplementary files (Rummagene). Names were converted to human gene symbols, whatever the organism studied; row order is not kept.

Genes (8): TPMT, CYP2C9, CYP2C19, CYP2D6, CYP3A5, SLCO1B1, F5, VKORC1
Column: 12916_2020_1827_MOESM5_ESM.docx-0-Gene
Caption: a pharmacogenomic clinical guideline available from CPIC/DPWG for the above genotyped pharmacogenes (Additional file **5**)  Additional file 5. Table of genotypes considered and actionable genotype-based metaboliser phenotypes for each drug

Paper: PMC7687685
